Paper: PMC9290298
Source: Rummagene, which extracts columns of genes from supplementary tables. Genes are given as human symbols even where the study used another organism, and not in the table's order.

Column: 12870_2022_3725_MOESM7_ESM.xlsx-Sheet1-Gene_name
Caption: oligo dT primers. Specific primers for quantitative real-time PCR (qRT-PCR) were designed (Additional file **7**)  Additional file 7. List of primers used in this study
Genes (11): RPS12 RPL23 RPL27 RPS4X RPL10 RPS8 RPL28 RPL5 RPS17 RPS14 RPS9
